Paper: PMC10240375
Gene lists read by software from the paper's tables and supplementary files (Rummagene). Names were converted to human gene symbols, whatever the organism studied; row order is not kept.

Column: mmc4.xlsx-TT3_vs_TT2_gene-Gene_Name
Genes (1460): AADAC AAK1 ABCA1 ABCA3 ABCA4 ABCA5 ABCC9 ABCD2 ABHD12 ABHD2 ABLIM1 ACE ACER1 ACOT12 ACR ACTC1 ADAM22 ADAMTS14 ADAMTS17 ADAMTS18 ADAMTS19 ADAMTS7 ADAMTS9 ADARB2 ADCY2 ADCY8 ADCYAP1R1 ADGRG1 ADH1C ADH6 ADIPOQ ADORA2A ADRA1A ADRA2B AEBP1 AFAP1 AFF4 AGO2 AGO3 AGXT2 AHCYL1 AHR AIFM2 AKR1D1 ALDH1A1 ALPK3 AMER2 AMMECR1 AMN1 ANGPT1 ANGPT4 ANGPTL2 ANK2 ANKDD1B ANKRD34B ANKRD52 ANKS1B ANLN ANO1 ANOS1 ANXA10 AP1S2 AP3B2 APBA2 APCDD1L APLNR APOA1 APOBEC4 APOLD1 AQP3 AREG ARFGEF3 ARHGAP11A ARHGAP19 ARHGAP25 ARHGAP8 ARHGDIB ARHGEF17 ARHGEF26 ARHGEF33 ARHGEF4 ARL4C ARMC2 ASAP1 ASCL1 ASIC4 ASPM ASPN ASPNAT ASTN1 ASTN2 ASXL2 ASXL3 ASZ1 ATCAY ATG13 ATP2A3 ATP6V0A4 ATP6V1C2 ATP6V1G3 ATP7A ATP8A1 ATP9A ATRN AURKA B3GALT2 B3GAT1 B3GNT3 B4GALNT3 BAALC BAAT BACH1 BARD1 BCAN BCO1 BCO2 BDKRB1 BEND3 BHLHE22 BHLHE23 BICD1 BIRC5 BIRC6 BMP6 BMPR1B BMPR2 BORA BPGM BPIFB3 BPIFC BRCA1 BRCA2 BRINP2 BST1 BTBD7 BTG4 BUB1 BUB1B C16orf89 C1D C1QL2 C1QTNF12 C1QTNF4 C1QTNF6 C7 C7orf57 C8orf88 CA10 CA12 CA4 CA5B CABLES2 CACFD1 CACHD1 CACNA2D3 CACNG5 CACNG7 CADM3 CALCB CALML3 CAMK1G CAMK2N1 CAMKV CAPG CAPN13 CAPN8 CARNS1 CASP3 CASP7 CAT CBX2 CBX5 CBX7 CBY1 CBY2 CCDC14 CCDC148 CCDC170 CCDC171 CCDC3 CCDC80 CCDC89 CCKBR CCL19 CCM2L CCN2 CCN4 CCNA1 CCNA2 CCNB2 CCNB3 CCNE2 CCR4 CD34 CD36 CD93 CDC20 CDC45 CDC6 CDC7 CDCA3 CDCA7L CDH20 CDH5 CDHR1 CDK1 CDK17 CDK2 CDK3 CDKN2C CDKN3 CDS2 CDT1 CDYL2 CENPA CENPE CENPF CENPH CENPI CENPK CENPL CENPM CENPN CENPO CENPP CENPU CENPW CEP135 CEP192 CEP55 CEP57L1 CEP85L CERK CETN1 CFAP96 CFC1 CFTR CHADL CHL1 CHRM1 CHRM4 CHRNA3 CHST7 CHTF8 CIDEA CIMIP2A CIP2A CITED2 CKAP2 CKS2 CLCN2 CLCN3 CLCN4 CLDN19 CLEC3B CLIC3 CLOCK CLSPN CMYA5 CNNM2 CNPPD1 CNR1 CNTN4 CNTNAP5 COCH COL1A1 COL1A2 COL20A1 COL22A1 COL3A1 COL4A1 COL5A1 COL6A1 COL6A2 COL6A3 COL8A1 COLEC11 CORIN CORO6 CPAMD8 CPAP CPD CPE CPEB2 CPEB4 CPLX2 CPN1 CPQ CPZ CRABP2 CRACR2B CRAMP1 CREB3L2 CREBRF CREG2 CREM CRISPLD1 CRLF1 CRTC1 CRYBA4 CSMD2 CSRNP1 CTTNBP2 CTXN2 CXCR1 CYB5R2 CYFIP2 CYP21A2 CYP26A1 CYP27C1 CYP39A1 CYP4V2 CYTL1 DAAM2 DAB2IP DACH1 DAGLA DBF4 DBN1 DCDC2 DCLK2 DCTD DDAH1 DDR2 DDX17 DEGS1 DEGS2 DENND11 DENND3 DENND4A DEPDC1 DEPDC1B DEUP1 DGKB DGKD DGKE DGKH DGKI DGKQ DGUOK DHFR DHX29 DIAPH3 DIO2 DIP2C DLGAP5 DLL4 DMRT2 DMXL1 DNA2 DNAJC5 DNAL4 DNER DNMT3B DOCK3 DOCK4 DOCK5 DOK7 DOP1B DPEP1 DPF1 DPP4 DPP6 DPY19L4 DSCC1 DSP DTL DUSP4 DUT DYNC2LI1 DYNLRB2 DYNLT1 E2F1 E2F7 E2F8 EAF2 EBF3 ECT2 EDN3 EDNRB EFCAB11 EFHC2 EGFL7 EGFLAM EGLN1 EGLN3 EGR1 EHF EIF2AK4 ELAPOR1 ELAPOR2 ELF5 ELK4 ELL2 ELMOD1 ELOVL2 ELOVL3 EME1 EMID1 EMILIN3 EML5 ENC1 ENHO ENO2 ENOX1 ENPEP ENPP3 ENPP7 ENTPD8 ENTREP2 EPAS1 EPB41L4A EPHA7 EPHX1 EPHX4 ERBB4 ERC1 ERI2 ERN1 ERO1B ESCO2 ESM1 ESPL1 EXD1 EXO1 EZH2 F10 F7 FABP6 FAIM2 FAM107A FAM110D FAM131A FAM13A FAM174B FAM181B FAM199X FAM217B FAM219A FAM222B FAM234B FAM237B FAM78B FAM81A FANCB FANCC FANCF FANCI FANCL FAT3 FAXC FBLIM1 FBLN1 FBLN2 FBLN7 FBN2 FBN3 FBXO43 FECH FEN1 FEZ1 FGD5 FGF11 FGF13 FGF14 FGF22 FGFR3 FGFR4 FHIP1A FHL1 FHL2 FHL5 FHOD3 FIBIN FKBP10 FKBP1B FLNB FMNL3 FMO3 FNDC1 FNDC3A FNIP1 FOLH1 FOS FOXM1 FOXN1 FOXN4 FOXP3 FRMPD4 FRS2 FSCN1 FSHR FSIP1 FST FSTL1 FSTL3 FUT9 FZD2 GAB2 GAB3 GABRA4 GABRG1 GABRR2 GADD45G GADL1 GAL3ST2 GALNT1 GALNT10 GALNT13 GALNT14 GALNT17 GAN GAREM1 GART GAS2 GAS2L3 GAS7 GASK1B GATA2 GATA6 GATM GCH1 GCK GCNT3 GCNT7 GDF10 GDF2 GDF9 GDPD4 GEMIN6 GFOD1 GINS1 GINS2 GJA4 GJA5 GJA8 GJB1 GJC1 GK5 GKN2 GLDC GLDN GLIPR2 GLIS3 GLT1D1 GLT8D2 GLUL GM2A GMNC GMNN GNA14 GNAQ GNAZ GNB4 GNG10 GNG4 GOLGB1 GORASP1 GPAM GPAT2 GPATCH2L GPC1 GPC3 GPR146 GPR158 GPR176 GPT2 GRAMD1B GRAMD4 GRB10 GREB1 GRIA1 GRIA2 GRIK1 GRIK3 GRIN1 GRIN2B GRK5 GRM8 GRP GSC2 GSTA3 GTF2A1L GTSE1 GYG2 H2AZ2 H6PD HABP2 HACD4 HAL HAPLN1 HAS2 HAS3 HAUS1 HAUS3 HCN2 HDAC4 HEATR5A HECTD4 HECW1 HELLS HENMT1 HEPACAM HERC2 HES5 HEY1 HGF HHLA2 HID1 HIPK1 HIPK2 HJURP HK2 HKDC1 HMBOX1 HMCN1 HMGA2 HMGB2 HMMR HMX2 HMX3 HOGA1 HOOK3 HOPX HOXB2 HOXD9 HPGD HPGDS HS3ST2 HS6ST3 HSD11B2 HSF2BP HSPA12A HTR2B HTRA1 HTRA3 HYLS1 HYOU1 ID1 IER5 IFI6 IFIT5 IFT43 IGDCC3 IGF1 IGF1R IGF2BP3 IGFBP7 IGSF9B IHH IKZF2 IL12B IL17REL IL20RB IL22RA2 IL6R IL7 IL7R INCENP INHBA INHBB INO80D INSR IQGAP3 IQSEC3 IRX3 ISL2 ISM1 ITCH ITGA2 ITGB3BP ITGB6 ITGB7 ITIH5 ITM2B ITPR2 ITPRID1 ITPRID2 ITSN1 JADE2 JAG2 KAZALD1 KCNA5 KCNAB1 KCNB2 KCNG1 KCNG3 KCNIP4 KCNJ8 KCNK13 KCNK5 KCNQ2 KCNQ4 KCNT2 KCTD17 KCTD21 KCTD8 KDM1B KDR KERA KIAA0513 KIF11 KIF13B KIF14 KIF15 KIF18A KIF18B KIF1A KIF1B KIF23 KIF24 KIF26B KIF2C KIF4A KIF6 KL KLB KLF12 KLHL14 KLHL17 KMT2C KNSTRN KPNA2 KREMEN1 KRT14 KRT23 KSR2 LAMA4 LARGE2 LARP1 LBH LETMD1 LGALSL LGR6 LHFPL2 LHFPL6 LHX1 LIG1 LIMS2 LIN28B LITAF LIX1 LMBRD2 LMNB1 LMO2 LONRF2 LPCAT1 LRATD1 LRFN5 LRIG3 LRP12 LRP6 LRRC15 LRRC17 LRRC18 LRRC31 LRRC52 LRRC58 LRRC61 LRRC7 LRRN1 LRRTM4 LRTOMT LSM11 LTF LUM LUZP2 LZTS3 MAD2L1 MAD2L1BP MADD MAGI2 MAL MALRD1 MAN1C1 MANEA MANSC4 MAP3K13 MAP3K9 MAPK9 MAST3 MASTL MATN2 MATN4 MC4R MCF2 MCHR2 MCM10 MCM2 MCM3 MCM4 MCM5 MCM6 MCM9 MCPH1 MCTP1 MDFI MDGA2 MDK ME1 ME3 MEAK7 MED13L MEGF9 MEIG1 MELK MELTF MEOX2 METRN METTL24 METTL8 MEX3A MFAP2 MFAP3L MFN2 MFSD6 MGAT3 MGAT4A MGME1 MGP MGST3 MICAL3 MIDEAS MIGA2 MIOX MIS18A MKX MLLT3 MLXIP MME MMP1 MMP16 MMP2 MMP27 MMP9 MND1 MOB3B MOCOS MORN2 MOV10L1 MPZL1 MRC2 MRNIP MST1R MSX1 MTFR2 MYBL1 MYBL2 MYCL MYH7 MYL10 MYO18B MYO1H MYO3B MYO7A MZT1 NAA40 NASP NBEA NBEAL1 NCAPD3 NCAPG NCAPG2 NCAPH NCF4 NCOA3 NDC80 NEBL NEDD9 NEFL NEIL3 NEK2 NELL1 NELL2 NEU4 NEXMIF NF1 NFASC NFIL3 NFKBIA NGEF NGFR NHLH1 NHLRC4 NIBAN1 NID1 NIN NIPAL2 NKIRAS1 NKX6-1 NLGN3 NMRK2 NMUR2 NOS1 NOTCH2 NOX3 NPBWR1 NPM3 NPPC NPR3 NPY NR0B2 NR4A1 NR4A2 NR4A3 NR5A2 NRAP NRCAM NREP NRG1 NRIP1 NRTN NSG2 NSMF NSUN3 NTM NTNG2 NTRK2 NTRK3 NTS NUF2 NUSAP1 OCA2 ODF1 ODF2 ODF2L OGN OLFML1 OMD ONECUT3 OPRM1 ORC1 OSBPL6 OSR1 OTOP3 OTOR OTUD7A OVCH2 OXSR1 P2RY13 P2RY14 P3H2 P3H4 P4HA3 PACRGL PAG1 PAN3 PANK3 PANX2 PAPPA PAPSS2 PAQR8 PARD6A PARD6G PARPBP PASK PATJ PAX2 PBK PCARE PCDH10 PCDH15 PCDH8 PCGF5 PCSK6 PCSK9 PCYT1B PDE10A PDE1C PDE3A PDE3B PDE5A PDE6B PDGFRL PDIA4 PDLIM3 PDPR PDXK PDZRN4 PEAK1 PENK PER2 PEX5L PFKFB3 PFKM PFN4 PGF PHC3 PHETA1 PHYHIP PI15 PIF1 PITX1 PIWIL1 PJVK PKD1 PKDCC PKIA PLA2G15 PLA2G4F PLAGL2 PLBD1 PLCD3 PLCE1 PLCXD2 PLCXD3 PLEKHS1 PLIN2 PLK1 PLP1 PLPP5 PLPPR5 PLXNA1 PLXNB3 PMCH PNOC PNPLA2 PNPLA3 PODXL POLQ POPDC1 POT1 POU1F1 POU2F1 PPARGC1A PPM1E PPM1F PPM1L PPP1R17 PPP1R1C PPP1R3D PPP1R42 PPP2R2C PRDM14 PRIM2 PRIMA1 PRKAR2A PRKAR2B PRKCB PRKG2 PRKX PRMT8 PROCR PROX1 PRR11 PRR16 PRRC2B PRRC2C PRRX2 PTGER3 PTGES PTGFR PTGR1 PTGS1 PTHLH PTN PTPN14 PTPN4 PTPN5 PTPRE PTPRR PTPRT PTPRZ1 PTTG2 PTX3 PXDN QSOX1 R3HDML RAB11FIP4 RAB34 RAB3C RACGAP1 RAD51 RAD52 RAD54B RAG2 RAMP1 RAMP3 RANBP3L RAP1GAP2 RAPGEF2 RAPGEF5 RARRES1 RASAL2 RASGEF1A RASGRF2 RASL12 RB1 RBFOX3 RBM33 RBM46 RBP4 RBPJL RC3H1 RC3H2 RCBTB2 RCOR1 REEP1 RELL2 RELT RET RFC3 RGS4 RHNO1 RHOV RIC3 RIPOR2 RIPPLY2 RLBP1 RLN3 RNASE6 RND2 RNF128 RNF144B RNF149 RNF207 RO60 ROBO2 ROGDI ROS1 RPL22L1 RPRM RPS6KA2 RRBP1 RTKN2 RTN1 RTTN RUNX1 RUNX3 S100A1 S100B SACK1F SACS SALL3 SAMD12 SARDH SAT1 SBK1 SBSPON SCG3 SCN3B SCN4B SCNN1B SCNN1G SCRN1 SEC16A SEL1L SEMA3C SEMA3G SEMA7A SERINC5 SERPINB5 SERPINF2 SERPINH1 SERTM1 SESN3 SETD1B SETD7 SFMBT1 SFMBT2 SFRP2 SFT2D3 SFTPA1 SGCD SGCG SGO1 SGPP1 SGSM1 SH3BGRL2 SHCBP1 SHE SHISAL2A SHROOM3 SHROOM4 SIK1 SIPA1 SIPA1L2 SIRPA SIX4 SKA3 SKI SKIL SLAMF8 SLBP SLC11A2 SLC12A1 SLC12A2 SLC12A5 SLC13A2 SLC13A5 SLC14A1 SLC17A8 SLC1A2 SLC1A3 SLC1A4 SLC22A15 SLC22A5 SLC23A2 SLC24A2 SLC25A21 SLC25A38 SLC26A2 SLC26A3 SLC26A4 SLC26A7 SLC28A3 SLC2A13 SLC2A9 SLC30A8 SLC34A2 SLC35A1 SLC35D3 SLC35F1 SLC35F2 SLC36A4 SLC45A4 SLC46A1 SLC46A3 SLC4A4 SLC4A7 SLC4A9 SLC6A6 SLC7A11 SLC9A2 SLC9A7 SLCO1B3 SLCO4A1 SLITRK4 SLX4IP SMC2 SMC4 SMIM14 SMIM3 SMIM5 SMKR1 SMPD3 SMPDL3A SNAP91 SNTA1 SNX20 SNX8 SORBS2 SOWAHC SOX17 SOX21 SOX5 SOX9 SP8 SPAM1 SPARC SPC25 SPDEF SPECC1L SPHKAP SPO11 SPOCK3 SPON1 SRD5A2 SRGAP1 SST SSTR1 SSTR2 ST3GAL1 ST6GALNAC1 ST6GALNAC2 STAM STC1 STC2 STEAP4 STIL STK31 STK32A STK38L STMN1 STOML3 STRA6 STX19 STX3 STXBP6 SULF2 SULT1C3 SULT4A1 SULT6B1 SUSD2 SUSD5 SYBU SYNE3 SYNGR1 SYNJ1 SYNM SYP SYT17 SYT8 SYT9 TAC1 TAGLN3 TANC2 TBXT TC2N TCEA2 TEKT5 TENT5A TERB1 TERF1 TESC TESK2 TET2 TEX12 TEX2 TEX30 TFDP1 TFF2 TFPI TFPI2 TFRC TGM4 THSD4 TIMELESS TIMM10 TIPE1 TK1 TLK1 TLK2 TM4SF18 TM4SF19 TMEM100 TMEM106B TMEM114 TMEM116 TMEM117 TMEM120B TMEM140 TMEM158 TMEM163 TMEM164 TMEM204 TMEM26 TMEM278 TMEM35A TMEM86A TMEM98 TMSB15B TMSB4X TMTC1 TMX1 TNC TNFAIP2 TNFRSF21 TNIK TNIP3 TNMD TNNC2 TNNT3 TNR TNRC6B TOP2A TOX TOX2 TP53I11 TP53INP2 TPCN2 TPX2 TRADD TRAF6 TRAIP TRAPPC3L TRAPPC9 TRHDE TRIL TRIM2 TRIM29 TRIM7 TRIM71 TRIP13 TRMT9B TRPM3 TRPM6 TSPAN14 TSPAN16 TSPAN18 TSPAN19 TSPAN2 TSPAN8 TSPO TSPO2 TSTD2 TTBK2 TTC24 TTC7A TTK TTLL2 TTYH3 TUBAL3 TULP1 TULP4 TWIST1 UBE2C UBE2T UBXN7 UHRF1 ULK1 UNC5C UNC93A UNG UPB1 UPK3A UPP1 UPP2 USF3 USP13 USP24 USP53 UTS2B VCAN VGLL1 VIPR1 VIPR2 VIT VLDLR VPS13D VRK1 VSIG1 VSTM2L VSTM4 VTCN1 VTN VWA2 VWCE VWF WDFY3 WDHD1 WDR72 WEE1 WFDC1 WIF1 WNT2 WNT5B WNT6 WNT7A WRAP73 XAF1 XDH XYLT1 ZBTB16 ZBTB5 ZC3H12C ZC3H12D ZDHHC15 ZHX1 ZHX3 ZMAT3 ZMIZ1 ZNF423 ZNF516 ZNF618 ZNF804B ZP4 ZPLD1 ZSWIM8 ZZEF1
